Paper: PMC4053753
Source: Rummagene, which extracts columns of genes from supplementary tables. Genes are given as human symbols even where the study used another organism, and not in the table's order.

Column: gb-2013-14-10-r108-S5.xlsx-DKD_infinium-Supplemental_Table_3; gb-2013-14-10-r108-S5.xlsx-DKD_infinium-Unnamed_20
Caption: DMRs in the original and the replication dataset can be found in Additional file **5**  Additional file 5: Table S3External validation of HELP DMRs using the Illumina Infinium 450K platform of 87 DKD samples. The CKD (HELP) DMRs were assigned to the nearest RefSeq genes and the methylation differences for these RefSeq genes were extracted from the Infinium 450K arrays. The probes showing differential methylation are listed here. Multiple probes presented for the HELP DMRs were also differentially methylated in the Infinium 450K arrays. The number of gene-based, unique overlapping DMRs was 1,061  Click here for file
Genes (402): A1CF, ABCC4, ABHD8, ABI1, ACACB, ACOT11, ACOT7, ACSL5, ADAMTS2, ADAMTS7, ADCY2, ADD2, AFAP1, AFF1, AFF3, AGPAT3, AHNAK, AKAP12, AKR7A3, ALCAM, ALDH4A1, ALOX5AP, AMN, AMPD3, AMPH, ANKRD12, ANKRD6, ANXA4, APOC4, ARHGAP25, ARHGAP35, ARHGDIB, ARHGEF10L, ARHGEF7, ARMC9, ARTN, ARVCF, ATG5, ATP10A, ATP11A, ATP2B4, ATP8A2, ATP9A, ATXN1, BCAN, BCL2, BCL2A1, BIRC3, BMP2K, BMP7, BPNT1, BRD1, BRF1, BTD, C11orf24, C2CD2, CABIN1, CACNA1D, CADPS2, CAMK2A, CAMK2G, CAMTA1, CAP1, CAPZA1, CARD10, CASP8, CASZ1, CAV1, CD2, CD48, CD5, CD58, CDCP1, CDH6, CDK5RAP1, CELF2, CELF3, CEP192, CEP72, CHFR, CHN2, CHST8, CLCN7, CLN6, CLSTN2, CLTB, CNGB1, CNNM2, CNOT2, COL4A1, COL6A3, COL9A3, COLEC11, COMT, CORO7, COX5A, CR1, CREB5, CREBBP, CRISPLD2, CRMP1, CRTAM, CRYBB1, CTDSPL, CTNNA3, CTNNBIP1, CTSZ, CUX1, CX3CR1, CYFIP1, CYFIP2, CYP19A1, CYRIA, DCHS1, DECR2, DENND2B, DGCR2, DIP2C, DISC1, DLGAP1, DNAJB12, DOCK1, DOCK2, DOCK4, DOCK9, DPT, DPYSL4, DVL3, DYNC2H1, DYSF, EDN3, EFHD1, EFHD2, EHD1, EHD4, ELF1, ELL, EPS15L1, EVL, EYA2, F2R, FAH, FANCA, FBLN1, FBN1, FBXO31, FCHO1, FGF9, FGFR2, FRYL, FSTL4, FTCD, FURIN, FYB1, GABRG3, GATA6, GATD3, GFPT2, GFRA1, GGA1, GNAO1, GNG7, GREB1, GRIN2A, GRK5, GRK6, GSE1, GTF3C1, HAAO, HBS1L, HCLS1, HERC2, HK2, HNF1A, HSPG2, HTR4, IL10RA, IL27RA, INPP4A, INPP5A, INSR, IQCK, IRF2, IRF8, ITGA2B, ITGB2, ITPR3, JADE2, JARID2, KANK2, KAT6B, KCNAB1, KCNAB2, KCNK10, KCNK12, KCNQ1, KCTD3, KLHL21, KSR1, LAMB1, LAMC2, LAPTM5, LARGE1, LASP1, LCK, LCP2, LDLRAD4, LETM1, LHPP, LIMCH1, LIMD2, LIPA, LITAF, LMO4, LPCAT1, LPIN2, LPP, LSM14A, LTB, MACF1, MACROD1, MAML3, MAP4K4, MAPK3, MAPK4, MAPK8IP3, MASP2, MBP, MEAK7, MED16, MERTK, MICAL2, MICB, MKNK1, MLXIP, MMP14, MTHFD2, MYH10, MYH14, MYL3, MYO1F, MYO5A, MYO5C, MYRF, MYT1L, N4BP2L2, NCOR2, NECAB2, NECTIN1, NEDD4, NFATC1, NFKBIE, NOVA1, NRXN2, NSD2, NT5M, NTRK3, NUAK1, NUDC, NUP153, OPCML, OSBPL10, PADI1, PAFAH1B1, PAK4, PAOX, PAPPA2, PARVA, PAX3, PC, PCGF3, PCSK6, PDPK1, PDXK, PER2, PFKL, PGPEP1, PIGG, PIGQ, PIK3CD, PIK3R2, PKNOX1, PLCB2, PLCB4, PLCH1, PLEKHA6, PLXDC1, POFUT2, POMC, PPIL2, PPL, PPP1R12B, PPP1R1A, PPP2R5C, PRKN, PRLR, PSKH1, PTDSS2, PTP4A2, PTPN11, PTPRC, PTPRN2, QTGAL, R3HDM4, RAB11FIP3, RAB31, RAI14, RARB, RASSF7, RBMS1, RETREG2, RFC4, RFTN1, RGS19, RGS6, RIN3, RNASET2, RNFT2, RORC, RPS6KA2, RUNX1, RUNX3, SART3, SBNO2, SEMA7A, SERPINA3, SERPINA4, SETBP1, SGCD, SHANK2, SIL1, SLC16A3, SLC24A3, SLC7A5, SLCO2B1, SMAD3, SMAD6, SMG6, SNAPC1, SNX10, SOAT1, SOAT2, SORBS2, SOX21, SPDEF, SPOCK2, SRC, SRPK2, ST3GAL4, STK10, SVIL, SYT12, TBC1D1, TBC1D2B, TBCD, TBX2, TEAD1, TENM4, TGFA, THBS1, TIAM1, TLK2, TLN2, TMEM131, TMPRSS2, TMPRSS4, TNFAIP8, TNFRSF1B, TOP3B, TPM4, TRABD, TRAF3, TRAF3IP3, TRIM2, TRIM37, TRIO, TRPM1, TSHZ2, TTC39A, TXN2, TXNRD2, UBR4, UPF2, UST, VDR, VGF, VIPR1, VIPR2, VPS53, VWF, WASF3, WDR1, XYLT1, ZBED4, ZBTB17, ZBTB24, ZBTB7A, ZMIZ1, ZNF335, ZNF423, ZNF467, ZWILCH

Column: gb-2013-14-10-r108-S3.xlsx-FC0_5_pv_less_01_no50_51_txt-Unnamed_36
Caption: renal cortical sample and used the tubular epithelial cell portion for the initial analysis [1**3**]  Additional file 3: Table S2List of differentially methylated regions in CKD. List of differentially methylated loci, P-values, genomic location (hg18), and their methylation levels in individual samples, with the nearest annotated transcript to each DMR listed  Click here for file
Genes (1484): A1CF, A4GALT, AACS, ABCB6, ABCB9, ABCC4, ABCG5, ABHD12, ABHD8, ABI1, ABLIM2, ABLIM3, ABR, ABTB2, ACACB, ACAD9, ACAP1, ACOT11, ACOT7, ACOXL, ACSF3, ACSL1, ACSL5, ACSS1, ACTL8, ACTR5, ADAM12, ADAM19, ADAMTS15, ADAMTS17, ADAMTS18, ADAMTS19, ADAMTS2, ADAMTS7, ADARB2, ADAT1, ADCY2, ADCY3, ADCY5, ADD2, ADGRD1, ADGRE1, ADGRV1, ADPRHL1, ADTRP, AFAP1, AFF1, AFF3, AGAP1, AGMO, AGPAT3, AHNAK, AHRR, AIG1, AK5, AKAP12, AKAP13, AKR7A3, AKR7L, ALCAM, ALDH2, ALDH4A1, ALK, ALOX5AP, ALPK1, AMBRA1, AMN, AMPD3, AMPH, ANKFY1, ANKH, ANKRD11, ANKRD12, ANKRD13C, ANKRD28, ANKRD6, ANKS1B, ANO2, ANO7, ANTXR1, ANTXR2, ANXA4, ANXA8L1, AOAH, AP1M1, AP1S3, AP2A2, APBA2, APOBEC1, APOBEC3H, APOC4, APOD, ARHGAP10, ARHGAP22, ARHGAP24, ARHGAP25, ARHGAP27, ARHGAP31, ARHGAP35, ARHGAP45, ARHGDIB, ARHGEF10L, ARHGEF17, ARHGEF2, ARHGEF7, ARK2C, ARMC9, ARNT2, ARRB1, ARRDC2, ARSB, ARTN, ARVCF, ASAP2, ASIC1, ASIC2, ASPHD2, ASXL1, ASXL3, ATAD3C, ATG16L2, ATG5, ATG7, ATOH8, ATP10A, ATP11A, ATP2B4, ATP6V0D1, ATP6V1C2, ATP8A2, ATP9A, ATP9B, ATXN1, ATXN2, ATXN7, AXIN1, B3GNT7, B4GALNT3, B4GALT6, BACE2, BAHCC1, BATF, BCAN, BCAR3, BCAS1, BCAS3, BCKDHB, BCL11A, BCL11B, BCL2, BCL2A1, BCL7A, BCO1, BCR, BGLAP, BID, BIN1, BIRC3, BKGD, BLM, BLTP2, BMP2K, BMP7, BOC, BORCS5, BPNT1, BRCA2, BRD1, BRF1, BTBD6, BTD, C11orf24, C1QTNF1, C1QTNF7, C1orf210, C2CD2, C3orf18, C4B, CA12, CA4, CA5A, CAB39, CABIN1, CABLES1, CACNA1A, CACNA1C, CACNA1D, CACNA2D3, CACNA2D4, CACNB4, CACTIN, CADM4, CADPS, CADPS2, CAMK1D, CAMK2A, CAMK2G, CAMP, CAMTA1, CAP1, CAPN13, CAPZA1, CARD10, CARD11, CARD14, CARMIL2, CARS2, CASP8, CASS4, CASZ1, CAV1, CAVIN1, CBFA2T3, CCDC149, CCDC178, CCDC40, CCDC47, CCDC57, CCDC6, CCDC62, CCDC69, CCDC88C, CCND3, CCNJL, CCR6, CCR9, CD2, CD209, CD300LB, CD37, CD3G, CD4, CD48, CD5, CD58, CD6, CDCP1, CDH23, CDH4, CDH6, CDIN1, CDK5RAP1, CDKAL1, CDKL1, CDYL2, CECR2, CELF2, CELF3, CELF4, CELSR1, CEMIP, CEP192, CEP72, CEP97, CFAP100, CFAP20DC, CFAP221, CGNL1, CHAT, CHCHD3, CHCHD6, CHFR, CHLSN, CHN2, CHRM3, CHST11, CHST12, CHST8, CIBAR2, CIROZ, CIT, CLCN7, CLMN, CLN6, CLSTN1, CLSTN2, CLTB, CLYBL, CMBL, CMIP, CMTM2, CNDP2, CNGB1, CNIH3, CNN2, CNN3, CNNM2, CNOT2, CNR2, CNTN5, CNTNAP1, CNTNAP5, COG2, COL18A1, COL23A1, COL26A1, COL4A1, COL4A2, COL6A3, COL6A5, COL9A3, COLEC11, COMMD9, COMP, COMT, COQ8B, CORIN, CORO7, COX5A, COX7B2, CPAMD8, CPNE4, CPNE5, CPT1B, CR1, CR1L, CRACR2A, CREB5, CREBBP, CRELD2, CRHR1, CRIM1, CRISPLD2, CRMP1, CRTAC1, CRTAM, CRYBB1, CRYGN, CSMD2, CTBP1, CTBP2, CTDSPL, CTIF, CTNNA2, CTNNA3, CTNNBIP1, CTNNBL1, CTNND2, CTSD, CTSE, CTSZ, CUBN, CUX1, CUX2, CX3CR1, CYBC1, CYFIP1, CYFIP2, CYP19A1, CYP2C18, CYRIA, CYTH1, D2HGDH, DAB1, DAGLA, DAP3, DAPK2, DAZAP1, DBN1, DCAF6, DCANP1, DCC, DCHS1, DCPS, DCST1, DDR2, DDX11, DDX39A, DEAF1, DECR2, DENND2A, DENND2B, DENND4B, DENND5A, DESI1, DGCR2, DGCR8, DGKG, DHCR24, DIAPH1, DIAPH3, DIP2A, DIP2C, DIS3L2, DISC1, DLGAP1, DNAH10, DNAH12, DNAJB12, DNAJB6, DNAJC1, DNAJC11, DNAJC5, DNAL4, DNHD1, DNM2, DOCK1, DOCK2, DOCK4, DOCK9, DOP1B, DOT1L, DPP10, DPP6, DPT, DPYSL4, DRC10, DRC7, DRC9, DSCAM, DSCAML1, DSTN, DSTYK, DTNBP1, DVL3, DYDC1, DYNC2H1, DYSF, DZIP1L, E2F1, EBF3, ECE1, EDARADD, EDC3, EDDM3A, EDN3, EEF1G, EEPD1, EFCAB6, EFHD1, EFHD2, EFTUD2, EHBP1L1, EHD1, EHD4, EIF3C, EIF4EBP2, EIPR1, ELAPOR1, ELF1, ELFN2, ELL, ELMO1, EMP2, EPB41L1, EPC2, EPHA4, EPHB1, EPS15L1, ERBB4, ERC1, ERC2, ERG, ERI3, ERN1, ESYT2, EVC, EVI2B, EVI5L, EVL, EYA2, EZR, F2R, FA2H, FAH, FAM107B, FAM117A, FAM124B, FAM135A, FAM161A, FAM163A, FAM53B, FANCA, FARP1, FAT3, FAXC, FBH1, FBLN1, FBN1, FBXO31, FCER2, FCHO1, FERMT3, FGF1, FGF9, FGFR2, FGFR3, FGR, FHAD1, FHDC1, FHIT, FHOD3, FMN2, FMNL1, FOXK2, FOXN3, FOXO1, FOXP1, FOXR1, FRMD4A, FRMD6, FRYL, FSIP1, FSTL4, FTCD, FURIN, FYB1, FYCO1, FYN, GABRG3, GAK, GALM, GALNS, GALNT11, GALNT16, GALNT18, GALNT2, GAS2, GAS6, GAS7, GATA6, GATAD2A, GATD3, GFOD1, GFPT2, GFRA1, GGA1, GHRL, GIMAP6, GLIS1, GLT8D2, GLYCTK, GMDS, GMEB2, GMPR, GNA12, GNA15, GNAL, GNAO1, GNG7, GOLGA3, GP1BA, GPD1L, GPR160, GPR39, GPRIN3, GRB2, GREB1, GRID1, GRIK4, GRIN2A, GRIP1, GRK4, GRK5, GRK6, GRTP1, GSDME, GSE1, GTF2A1L, GTF3C1, H3-3A, HAAO, HAL, HAO1, HBS1L, HCLS1, HDAC1, HDAC4, HECW2, HELZ2, HERC2, HIP1R, HIPK2, HIVEP2, HIVEP3, HK2, HLCS, HLX, HMSD, HNF1A, HNF1B, HNRNPM, HPCAL1, HPS3, HPS5, HS3ST4, HS6ST3, HSF2BP, HSPG2, HSPH1, HTR4, HVCN1, HYDIN, IDI1, IGDCC3, IGF1R, IGF2BP2, IGF2R, IGLL1, IL10RA, IL12RB1, IL12RB2, IL15RA, IL16, IL17RA, IL22RA2, IL27RA, IL2RA, ILRUN, IMPA2, INAVA, INPP4A, INPP5A, INSIG1, INSR, INSYN2A, IQCK, IQGAP2, IQGAP3, IQSEC1, IQSEC3, IRAG1, IRF2, IRF8, ISX, ITGA11, ITGA2B, ITGA8, ITGA9, ITGB2, ITPK1, ITPR3, ITPRIPL1, JADE1, JADE2, JAK3, JAML, JARID2, JAZF1, JMJD6, JPH2, KALRN, KANK2, KANK4, KAT6B, KCNAB1, KCNAB2, KCNB1, KCNG4, KCNH5, KCNIP1, KCNIP4, KCNJ15, KCNK10, KCNK12, KCNK13, KCNK2, KCNMA1, KCNQ1, KCTD19, KCTD3, KCTD5, KDM2B, KDM4B, KDM6B, KIAA0513, KIAA0930, KIAA1217, KIAA1755, KIF17, KIF1C, KIF21B, KIF25, KIF26B, KIF6, KIRREL3, KLHL21, KLHL6, KREMEN1, KRT37, KSR1, LAMB1, LAMB2, LAMC2, LAMP1, LAPTM5, LARGE1, LASP1, LAT, LAX1, LCK, LCOR, LCP2, LDB2, LDLRAD3, LDLRAD4, LDLRAP1, LETM1, LETMD1, LGMN, LGR6, LHFPL2, LHPP, LIG1, LIMCH1, LIMD2, LIPA, LIPC, LIPI, LITAF, LMNB2, LMNTD2, LMO4, LPCAT1, LPIN2, LPP, LRFN2, LRIG1, LRP1, LRP5, LRRC20, LRRC27, LRRC37A3, LRRC4, LRRC43, LRRC75A, LRRFIP1, LSM14A, LSP1, LTB, LY9, LYRM2, MACF1, MACO1, MACROD1, MACROD2, MACROH2A2, MAD1L1, MAFG, MAML2, MAML3, MAN1C1, MAN2A2, MAP1LC3C, MAP2, MAP2K2, MAP2K3, MAP2K6, MAP3K5, MAP4K1, MAP4K4, MAP6, MAPK10, MAPK3, MAPK4, MAPK8IP3, MARK4, MASP2, MAZ, MB, MB21D2, MBP, MCF2L2, MCTP1, MEAK7, MECOM, MED16, MED26, MEGF11, MEGF6, MELTF, MEOX2, MERTK, METRNL, METTL24, MEX3A, MFAP2, MGAM, MGAT1, MGAT4C, MGLL, MGMT, MGRN1, MGST2, MICAL2, MICAL3, MICALL1, MICB, MKNK1, MLXIP, MMP14, MMP21, MMP27, MOB3A, MOB4, MON1A, MORN4, MPEG1, MPO, MPP3, MPRIP, MRC2, MRM2, MSI1, MSI2, MTCL2, MTHFD1L, MTHFD2, MTHFR, MTUS2, MYH10, MYH14, MYH9, MYL3, MYLK, MYLK4, MYO10, MYO1E, MYO1F, MYO5A, MYO5B, MYO5C, MYO9B, MYOG, MYOM3, MYRF, MYRIP, MYT1L, N4BP2L2, NAA25, NAB2, NAPA, NAV2, NCDN, NCF4, NCK2, NCKAP5, NCLN, NCOR2, NDRG3, NEBL, NECAB2, NECTIN1, NECTIN2, NEDD4, NEDD4L, NEUROG3, NFAM1, NFASC, NFATC1, NFKBIE, NGEF, NINL, NIPA1, NLRP12, NLRP5, NME7, NMNAT2, NMNAT3, NOD2, NOMO1, NOP14, NOS1, NOS1AP, NOSIP, NOVA1, NPAS3, NPHP4, NRF1, NRG3, NRROS, NRXN2, NSD2, NSUN2, NT5M, NTRK3, NUAK1, NUAK2, NUB1, NUBPL, NUDC, NUDT14, NUDT5, NUMBL, NUP153, NUP35, OPCML, OR6Q1, OR8U8, ORC3, OSBP2, OSBPL10, OSBPL1A, OSBPL2, OTOA, OTOF, P2RX1, PACRG, PACS1, PACS2, PADI1, PAFAH1B1, PAK1, PAK4, PAOX, PAPPA2, PAQR5, PARD3, PARD3B, PARVA, PARVB, PATL1, PAX2, PAX3, PAX8, PBX4, PC, PCBP3, PCDH17, PCGF3, PCNX2, PCP4, PCSK6, PDCD6, PDE10A, PDE4B, PDE8B, PDE9A, PDILT, PDPK1, PDXK, PDZD2, PDZRN3, PECR, PELP1, PEMT, PER2, PEX14, PFKFB4, PFKL, PGA3, PGCKA1, PGPEP1, PHACTR1, PHB1, PHF13, PHGDH, PHLPP1, PI4K2A, PIAS4, PIDD1, PIGG, PIGQ, PIK3AP1, PIK3C2B, PIK3CD, PIK3R2, PITRM1, PIWIL3, PKIG, PKNOX1, PKNOX2, PKP1, PLA2G2C, PLA2G4F, PLB1, PLCB1, PLCB2, PLCB4, PLCG2, PLCH1, PLD2, PLD5, PLEKHA6, PLEKHA7, PLEKHG6, PLEKHM3, PLGLB1, PLIN4, PLPP4, PLXDC1, PLXDC2, PLXNA2, PLXNA4, PLXNC1, PMFBP1, PNPLA6, POC1A, POFUT2, POLE4, POLR2E, POLR2J2, POLR3E, POMC, PPARD, PPFIA1, PPFIA4, PPIL2, PPL, PPM1G, PPM1M, PPP1R12B, PPP1R1A, PPP1R36, PPP2R5C, PPP6R1, PRAM1, PRAME, PRDM16, PREX1, PRF1, PRICKLE1, PRICKLE2, PRIMA1, PRKAG2, PRKCA, PRKCE, PRKD1, PRKN, PRKRIP1, PRLR, PRMT2IP, PRMT7, PRPF8, PRRC2C, PRSS8, PSKH1, PSTPIP1, PTAFR, PTDSS2, PTP4A2, PTPN11, PTPN14, PTPN22, PTPN6, PTPRC, PTPRG, PTPRJ, PTPRM, PTPRN2, PTPRS, PTPRU, QTGAL, QTRT1, R3HDM2, R3HDM4, RAB11FIP3, RAB31, RAB37, RAB7A, RAB8A, RAD51B, RAI1, RAI14, RALGAPA2, RAP1GAP2, RAPGEF2, RAPGEF4, RARB, RASGEF1A, RASGRF2, RASSF5, RASSF7, RBCK1, RBFA, RBFOX3, RBM27, RBM47, RBMS1, RBMS2, RC3H1, RCSD1, RDH11, RETREG2, RFC4, RFPL1, RFTN1, RFWD3, RFX2, RGMA, RGR, RGS12, RGS19, RGS6, RHBDF2, RHEX, RHOBTB1, RHOF, RHOG, RHOH, RHOJ, RHPN2, RIMBP3B, RIN3, RIOK3, RNASE8, RNASET2, RNF150, RNF166, RNF220, RNFT2, RNH1, RORA, RORC, RPF1, RPL13A, RPL22L1, RPS6KA2, RREB1, RSRC1, RTCB, RUNX1, RUNX3, RXFP2, RYR3, S1PR4, SAA2, SACK1D, SAFB2, SALL1, SART3, SASH1, SBNO2, SCIMP, SCN10A, SCN5A, SCOC, SCTR, SDCCAG8, SEC11C, SEMA5A, SEMA7A, SERPINA3, SERPINA4, SETBP1, SFI1, SFSWAP, SFT2D1, SGCD, SGPP2, SH3BP4, SH3GL3, SH3PXD2A, SH3PXD2B, SH3RF3, SHANK2, SHANK3, SHC4, SHISA5, SHISAL2A, SHKBP1, SHLD1, SIDT2, SIGLEC5, SIL1, SIPA1, SIPA1L2, SIPA1L3, SIRPB2, SLC11A1, SLC12A3, SLC12A7, SLC12A8, SLC14A1, SLC15A4, SLC16A3, SLC17A5, SLC22A1, SLC22A2, SLC22A23, SLC23A1, SLC23A2, SLC24A3, SLC25A28, SLC25A33, SLC26A8, SLC29A3, SLC2A9, SLC30A6, SLC35E1, SLC35F3, SLC37A1, SLC37A2, SLC39A11, SLC39A3, SLC43A2, SLC5A10, SLC6A1, SLC6A13, SLC6A17, SLC6A6, SLC7A1, SLC7A5, SLC7A8, SLC8A3, SLC9A2, SLC9C1, SLC9D1, SLCO2B1, SLCO3A1, SLIT3, SLX4, SMAD3, SMAD6, SMAP2, SMC6, SMCR8, SMG6, SMOC2, SMOX, SMPD4, SMTNL1, SMTNL2, SNAP47, SNAPC1, SNED1, SNRPA, SNX10, SNX20, SNX29, SNX8, SOAT1, SOAT2, SOBP, SORBS2, SORCS2, SORCS3, SOX21, SOX6, SPATA13, SPATC1L, SPDEF, SPECC1, SPINT2, SPN, SPNS2, SPOCD1, SPOCK1, SPOCK2, SPON1, SPSB1, SRC, SRCIN1, SREBF1, SRGAP3, SRP68, SRPK2, SRRM4, SS18L1, SSBP2, SSBP3, ST3GAL2, ST3GAL3, ST3GAL4, ST3GAL5, ST8SIA5, STAC, STAC3, STAT6, STING1, STK10, STK17B, STK24, STK32B, STK32C, STK33, STPG2, SUCLG2, SUFU, SUSD6, SUZ12, SVIL, SYCE1, SYCE2, SYN3, SYNDIG1, SYNM, SYNPO2, SYT12, SYTL3, TACC2, TACC3, TAF3, TAF4, TAFA4, TANC1, TANGO6, TAOK3, TBATA, TBC1D1, TBC1D10C, TBC1D14, TBC1D16, TBC1D20, TBC1D22A, TBC1D2B, TBC1D7, TBC1D8, TBCD, TBCE, TBX2, TBX4, TBXAS1, TCERG1L, TCF7L1, TCIRG1, TCN1, TDRD5, TEAD1, TEAD4, TEKT5, TENM2, TENM4, TENT5B, TESC, TEX12, TFEB, TFRC, TGFA, TGFBR3, THBS1, THBS4, TIAM1, TIAM2, TIGIT, TIMM21, TIMP2, TLE3, TLK2, TLN2, TLR5, TMC6, TMC7, TMCO4, TMED10, TMEM127, TMEM131, TMEM131L, TMEM132B, TMEM132D, TMEM156, TMEM175, TMEM181, TMEM204, TMEM229B, TMEM255B, TMEM266, TMPRSS2, TMPRSS4, TMTC4, TNF, TNFAIP8, TNFRSF1B, TNFRSF8, TNK2, TNRC6B, TOGARAM1, TOLLIP, TOP3B, TP73, TPM4, TPP2, TPPP, TPST2, TPT1, TRABD, TRAF3, TRAF3IP3, TRANK1, TRAPPC10, TRAPPC12, TRERF1, TRIM2, TRIM37, TRIO, TRMT44, TRPC4AP, TRPC6, TRPM1, TRPM2, TRPM4, TRPV4, TSEN54, TSHZ1, TSHZ2, TSPAN18, TSPAN9, TSPEAR, TSPOAP1, TTC39A, TTC7A, TTC7B, TTLL1, TTLL5, TTLL6, TTN, TTPAL, TXN2, TXNL4B, TXNRD2, UBA7, UBASH3B, UBR4, UBXN11, UCK2, UNC13D, UNC5B, UNC5C, UPF2, UQCC1, USB1, USP31, USP48, USP7, UST, UXS1, VASP, VDR, VGF, VGLL4, VIPR1, VIPR2, VPS26C, VPS53, VPS8, VWA5A, VWF, WASF3, WDFY1, WDFY4, WDR1, WDR20, WDR25, WDR45B, WDR62, WDR7, WDR81, WDR88, WLS, WWOX, XIRP2, XPO6, XTBD1, XXYLT1, XYLT1, ZBED4, ZBTB16, ZBTB17, ZBTB24, ZBTB38, ZBTB46, ZBTB7A, ZC3H12D, ZDHHC14, ZDHHC18, ZFHX3, ZFYVE21, ZFYVE28, ZMIZ1, ZNF219, ZNF225, ZNF331, ZNF335, ZNF385B, ZNF385D, ZNF423, ZNF438, ZNF467, ZNF503, ZNF516, ZNF605, ZNF668, ZNF672, ZNF692, ZNF710, ZNF750, ZNF765, ZNF791, ZNRF3, ZPBP2, ZRANB1, ZRANB3, ZWILCH, ZXDC

Column: gb-2013-14-10-r108-S9.xlsx-output_merge_m6_txt-Supplemental_Table_5
Caption: changes in CKD might be the functional drivers for transcript level changes (Additional file **9**)  Additional file 9: Table S5CKD DMRs observed in decitabine-treated cells. CKD DMR loci showing statistically significant differences in HKC8 cells treated with 0.5 μM decitabine. The CKD DMRs were analyzed using HELP assays, while the decitabine-treated cells were analyzed using Infinium arrays  Click here for file
Genes (984): A4GALT, AACS, ABCB6, ABCB9, ABCG5, ABHD8, ABLIM3, ABR, ABTB2, ACACB, ACAD9, ACOT7, ACOXL, ACSF3, ACSL1, ACSS1, ACTL8, ACTR5, ADAM19, ADAMTS15, ADAMTS17, ADAMTS18, ADAMTS19, ADAMTS2, ADAMTS7, ADARB2, ADAT1, ADCY2, ADCY3, ADCY5, ADGRD1, ADGRE1, ADPRHL1, AFF1, AFF3, AGMO, AHNAK, AHRR, AIG1, AK5, AKAP12, AKR7A3, ALCAM, ALDH2, ALK, ALOX5AP, AMBRA1, AMN, AMPD3, ANKFY1, ANKH, ANKRD11, ANKRD28, ANKRD6, ANKS1B, ANTXR1, ANTXR2, ANXA4, ANXA8L1, AOAH, AP1S3, AP2A2, APOBEC1, APOC4, APOD, ARHGAP10, ARHGAP22, ARHGAP24, ARHGAP27, ARHGAP31, ARHGAP35, ARHGAP45, ARHGDIB, ARHGEF10L, ARHGEF17, ARK2C, ARMC9, ARNT2, ARRDC2, ARSB, ARVCF, ASIC2, ASPHD2, ASXL1, ATAD3C, ATG16L2, ATG5, ATOH8, ATP10A, ATP6V0D1, ATP8A2, ATP9A, ATP9B, ATXN2, B3GNT7, B4GALNT3, B4GALT6, BAHCC1, BATF, BCAN, BCAR3, BCAS1, BCL2, BCO1, BGLAP, BKGD, BLM, BLTP2, BMP7, BOC, BORCS5, BPNT1, BRD1, BRF1, BTD, C11orf24, C1QTNF7, C2CD2, C3orf18, CA4, CA5A, CABIN1, CACNA2D3, CACNA2D4, CADM4, CAMP, CAMTA1, CAPN13, CAPZA1, CARD10, CARD11, CARD14, CARMIL2, CARS2, CASZ1, CAV1, CAVIN1, CBFA2T3, CCDC149, CCDC40, CCDC47, CCDC57, CCDC6, CCDC69, CCDC88C, CCNJL, CCR6, CD2, CD300LB, CD4, CD48, CD5, CD6, CDCP1, CDH23, CDH4, CDH6, CDIN1, CDKAL1, CDKL1, CDYL2, CECR2, CELF2, CELF3, CELSR1, CEMIP, CEP72, CEP97, CFAP100, CFAP20DC, CFAP221, CGNL1, CHAT, CHCHD3, CHCHD6, CHN2, CHRM3, CHST11, CHST12, CIBAR2, CIROZ, CIT, CLMN, CLN6, CLSTN2, CLYBL, CMBL, CMIP, CMTM2, CNGB1, CNIH3, CNN3, CNOT2, CNR2, CNTNAP1, CNTNAP5, COL18A1, COL23A1, COL26A1, COL4A1, COL4A2, COL9A3, COMP, CORIN, CORO7, COX5A, COX7B2, CPAMD8, CPNE4, CPNE5, CR1L, CRACR2A, CREB5, CRIM1, CRISPLD2, CRMP1, CRTAC1, CRTAM, CRYBB1, CRYGN, CSMD2, CTBP2, CTNNA3, CTNND2, CTSZ, CUBN, CUX2, CYFIP1, CYRIA, D2HGDH, DAB1, DAGLA, DAPK2, DBN1, DCANP1, DCC, DCHS1, DCPS, DDX39A, DEAF1, DECR2, DENND2A, DENND2B, DENND4B, DGCR2, DGCR8, DHCR24, DIAPH3, DIP2C, DIS3L2, DLGAP1, DNAH10, DNAJB6, DNAJC1, DNAJC11, DNAJC5, DNHD1, DOCK1, DOCK2, DOCK4, DOP1B, DOT1L, DPP10, DPP6, DPT, DPYSL4, DRC10, DRC7, DRC9, DSCAM, DSCAML1, DVL3, DYDC1, DZIP1L, E2F1, EBF3, ECE1, EDDM3A, EEPD1, EFHD1, EFHD2, EHBP1L1, EHD1, EHD4, EIF4EBP2, EIPR1, ELAPOR1, ELF1, ELFN2, ELL, ELMO1, EMP2, EPB41L1, EPC2, EPHA4, EPHB1, EPS15L1, ERC2, ERN1, EVC, EVL, F2R, FA2H, FAH, FAM107B, FAM117A, FAM163A, FAM53B, FANCA, FARP1, FAT3, FAXC, FBN1, FBXO31, FCER2, FGF9, FGR, FHAD1, FHDC1, FHOD3, FMN2, FMNL1, FOXK2, FOXN3, FOXO1, FOXP1, FOXR1, FRMD4A, FRMD6, FRYL, FSIP1, FSTL4, FTCD, FURIN, FYCO1, FYN, GABRG3, GAK, GALM, GALNS, GALNT11, GALNT18, GALNT2, GAS7, GATA6, GATAD2A, GFOD1, GFPT2, GLIS1, GLT8D2, GMDS, GMEB2, GMPR, GNA12, GNA15, GNG7, GOLGA3, GP1BA, GPD1L, GPR160, GPR39, GPRIN3, GREB1, GRID1, GRIK4, GRIP1, GRK5, GRTP1, GTF3C1, HAAO, HAL, HAO1, HCLS1, HDAC1, HDAC4, HECW2, HELZ2, HERC2, HIP1R, HIVEP2, HK2, HLCS, HLX, HMSD, HNF1A, HPS3, HS3ST4, HS6ST3, HSF2BP, HSPG2, HSPH1, HYDIN, IGF1R, IGF2R, IL12RB1, IL12RB2, IL16, IL17RA, IL27RA, IL2RA, INAVA, INPP5A, IQCK, IQGAP2, IQGAP3, IQSEC1, IQSEC3, IRF2, IRF8, ITGA11, ITGA2B, ITGA8, ITGA9, ITGB2, ITPK1, ITPR3, JADE2, JAK3, JAML, JARID2, JAZF1, JMJD6, JPH2, KALRN, KANK2, KANK4, KAT6B, KCNAB1, KCNB1, KCNG4, KCNH5, KCNIP1, KCNIP4, KCNJ15, KCNK10, KCNK12, KCNK13, KCNK2, KCNQ1, KCTD19, KCTD3, KCTD5, KIAA0513, KIAA0930, KIAA1217, KIAA1755, KIF1C, KIF21B, KIF26B, KIF6, KIRREL3, KLHL21, KLHL6, KRT37, KSR1, LAMB1, LAMB2, LAMP1, LAPTM5, LASP1, LCK, LCOR, LCP2, LDLRAD3, LDLRAP1, LETM1, LGR6, LHFPL2, LIG1, LIMD2, LIPC, LITAF, LMNB2, LMNTD2, LMO4, LPCAT1, LPIN2, LPP, LRFN2, LRIG1, LRP1, LRP5, LRRC37A3, LRRC43, LRRFIP1, LSP1, LY9, MACF1, MACO1, MACROD1, MACROD2, MACROH2A2, MAML2, MAML3, MAN1C1, MAN2A2, MAP1LC3C, MAP2, MAP2K2, MAP2K3, MAP2K6, MAP3K5, MAP6, MAPK4, MARK4, MASP2, MB, MB21D2, MCF2L2, MCTP1, MEAK7, MED16, MED26, MEGF11, MEGF6, MELTF, MEOX2, MERTK, METRNL, METTL24, MEX3A, MGAT4C, MGMT, MGST2, MICAL2, MICAL3, MICALL1, MICB, MLXIP, MMP14, MMP21, MMP27, MOB3A, MPEG1, MPO, MRC2, MRM2, MSI1, MSI2, MTCL2, MTHFD1L, MTHFR, MYH10, MYH9, MYL3, MYLK4, MYO10, MYO1E, MYO1F, MYO5B, MYO5C, MYOG, MYOM3, MYRF, MYRIP, MYT1L, NAB2, NAPA, NAV2, NCLN, NECAB2, NECTIN1, NECTIN2, NEDD4, NFAM1, NFKBIE, NGEF, NLRP12, NLRP5, NMNAT2, NMNAT3, NOD2, NOMO1, NOS1, NOSIP, NPHP4, NRF1, NRROS, NSUN2, NT5M, NUAK1, NUAK2, NUB1, NUBPL, NUDC, NUDT14, NUDT5, NUMBL, NUP153, OPCML, OR8U8, OSBP2, OSBPL10, OSBPL1A, OTOF, P2RX1, PACS1, PADI1, PAFAH1B1, PAPPA2, PARD3, PARVA, PARVB, PATL1, PBX4, PCDH17, PCGF3, PCNX2, PDCD6, PDE4B, PDILT, PDXK, PDZD2, PDZRN3, PELP1, PER2, PEX14, PFKFB4, PGCKA1, PGPEP1, PHACTR1, PHB1, PHF13, PHGDH, PI4K2A, PIAS4, PIK3AP1, PIK3C2B, PIK3CD, PIK3R2, PITRM1, PIWIL3, PKNOX1, PKNOX2, PLA2G2C, PLCB2, PLCG2, PLCH1, PLD2, PLD5, PLEKHA6, PLEKHA7, PLEKHG6, PLEKHM3, PLPP4, PLXDC1, PLXDC2, PLXNA2, PLXNA4, PLXNC1, POLE4, POLR2E, POLR2J2, POLR3E, PPARD, PPFIA1, PPFIA4, PPL, PPP1R1A, PPP6R1, PRAM1, PREX1, PRICKLE1, PRICKLE2, PRIMA1, PRKAG2, PRKCA, PRKCE, PRKD1, PRKRIP1, PRLR, PRMT2IP, PRMT7, PRPF8, PRSS8, PSKH1, PSTPIP1, PTDSS2, PTPN11, PTPN14, PTPN22, PTPRG, QTGAL, QTRT1, R3HDM2, R3HDM4, RAB11FIP3, RAB31, RAB37, RAB7A, RAB8A, RAD51B, RAI1, RAPGEF2, RAPGEF4, RARB, RASGEF1A, RASGRF2, RBFA, RBFOX3, RBM47, RBMS2, RC3H1, RCSD1, RDH11, RETREG2, RFTN1, RFWD3, RGS6, RHEX, RHOF, RHOG, RHOH, RHOJ, RHPN2, RIN3, RIOK3, RNASE8, RNASET2, RNF150, RNF166, RNF220, RORA, RORC, RPL22L1, RPS6KA2, RSRC1, RTCB, RUNX1, RUNX3, RYR3, S1PR4, SACK1D, SAFB2, SART3, SASH1, SBNO2, SCIMP, SCN10A, SCOC, SCTR, SDCCAG8, SEC11C, SEMA5A, SERPINA3, SERPINA4, SETBP1, SFSWAP, SFT2D1, SGPP2, SH3BP4, SH3PXD2A, SH3PXD2B, SH3RF3, SHANK2, SHANK3, SHC4, SHISA5, SHISAL2A, SHKBP1, SIDT2, SIPA1, SIPA1L2, SIPA1L3, SLC11A1, SLC12A7, SLC12A8, SLC15A4, SLC17A5, SLC22A2, SLC22A23, SLC23A2, SLC24A3, SLC25A28, SLC25A33, SLC26A8, SLC29A3, SLC2A9, SLC35E1, SLC35F3, SLC37A1, SLC39A3, SLC43A2, SLC6A1, SLC6A13, SLC6A17, SLC7A1, SLC7A5, SLC9A2, SLC9C1, SLC9D1, SLIT3, SLX4, SMAD3, SMAP2, SMTNL1, SMTNL2, SNAPC1, SNED1, SNRPA, SNX10, SNX29, SNX8, SOAT1, SOAT2, SOBP, SORBS2, SORCS2, SORCS3, SPDEF, SPNS2, SPOCD1, SPOCK1, SPOCK2, SPON1, SPSB1, SRC, SRP68, SRPK2, SS18L1, SSBP2, ST3GAL2, ST3GAL4, ST3GAL5, ST8SIA5, STAC, STAC3, STAT6, STING1, STK10, STK17B, STK32B, STK32C, STK33, STPG2, SUCLG2, SUFU, SUSD6, SVIL, SYCE2, SYN3, SYNPO2, SYT12, SYTL3, TACC3, TAF3, TAF4, TANGO6, TAOK3, TBATA, TBC1D1, TBC1D10C, TBC1D16, TBC1D20, TBC1D22A, TBC1D8, TBCD, TBX2, TBX4, TCERG1L, TCF7L1, TCIRG1, TCN1, TDRD5, TEAD1, TEKT5, TENM2, TENM4, TENT5B, TEX12, TGFBR3, THBS1, THBS4, TIAM1, TIAM2, TIMM21, TIMP2, TLN2, TLR5, TMCO4, TMED10, TMEM127, TMEM131, TMEM132D, TMEM156, TMEM175, TMEM181, TMEM266, TNF, TNFAIP8, TNFRSF1B, TNFRSF8, TNK2, TNRC6B, TOLLIP, TOP3B, TP73, TPM4, TPP2, TPPP, TRABD, TRAF3IP3, TRAPPC12, TRERF1, TRIM2, TRIO, TRMT44, TRPC6, TRPM1, TRPM2, TRPM4, TSEN54, TSHZ1, TSHZ2, TSPAN18, TSPEAR, TTC39A, TTC7A, TTC7B, TTLL5, TTLL6, TXN2, TXNRD2, UBA7, UBASH3B, UBR4, UCK2, UNC13D, UNC5B, UNC5C, USB1, USP31, USP48, USP7, UST, UXS1, VASP, VGLL4, VIPR1, VIPR2, VPS26C, VPS53, VWF, WASF3, WDFY1, WDFY4, WDR20, WDR45B, WDR88, WLS, WWOX, XPO6, XXYLT1, XYLT1, ZBED4, ZBTB17, ZBTB38, ZBTB46, ZBTB7A, ZC3H12D, ZDHHC18, ZFHX3, ZFYVE21, ZFYVE28, ZMIZ1, ZNF219, ZNF225, ZNF331, ZNF335, ZNF385B, ZNF385D, ZNF423, ZNF467, ZNF516, ZNF668, ZNF672, ZNF692, ZNF710, ZNF765, ZNF791, ZNRF3, ZRANB1, ZRANB3, ZXDC

Column: gb-2013-14-10-r108-S8.xlsx-Merge_GE_ME_all_txt-Unnamed_0; gb-2013-14-10-r108-S8.xlsx-Merge_GE_ME_all_txt-Unnamed_10; gb-2013-14-10-r108-S8.xlsx-Merge_GE_ME_all_txt-Unnamed_17
Caption: DMRs were in non-promoter regions, most transcript changes correlated with intronic DMRs (Additional file **8**)  Additional file 8: Table S4Correlations of DMR and transcript levels. DMRs from the HELP assay and its corresponding transcripts (Affymetrix arrays) are listed. There were multiple DMRs for some of the transcripts and they are all listed. Chromosomal location, methylation level, gene expression differences, and P-values are included in the table  Click here for file
Genes (413): A1CF, ABCC4, ABHD8, ABI1, ACACB, ACOT11, ACOT7, ACSL5, ADAMTS2, ADAMTS7, ADCY2, ADD2, AFAP1, AFF1, AFF3, AGPAT3, AHNAK, AKAP12, AKR7A3, ALCAM, ALDH4A1, ALOX5AP, AMN, AMPD3, AMPH, ANKRD12, ANKRD6, ANXA4, APOC4, ARHGAP25, ARHGAP35, ARHGDIB, ARHGEF10L, ARHGEF7, ARMC9, ARTN, ARVCF, ATG5, ATP10A, ATP11A, ATP2B4, ATP8A2, ATP9A, ATXN1, BCAN, BCL2, BCL2A1, BIRC3, BMP2K, BMP7, BPNT1, BRD1, BRF1, BTD, C11orf24, C2CD2, C3orf18, CABIN1, CACNA1D, CADPS2, CAMK2A, CAMK2G, CAMTA1, CAP1, CAPZA1, CARD10, CASP8, CASZ1, CAV1, CD2, CD48, CD5, CD58, CDCP1, CDH6, CDK5RAP1, CELF2, CELF3, CEP192, CEP72, CHFR, CHN2, CHST8, CLCN7, CLN6, CLSTN2, CLTB, CNGB1, CNNM2, CNOT2, COL4A1, COL6A3, COL9A3, COLEC11, COMT, CORO7, COX5A, CR1, CREB5, CREBBP, CRISPLD2, CRMP1, CRTAM, CRYBB1, CTDSPL, CTNNA3, CTNNBIP1, CTSZ, CUX1, CX3CR1, CYFIP1, CYFIP2, CYP19A1, CYRIA, DCAF6, DCHS1, DECR2, DENND2B, DGCR2, DIP2C, DISC1, DLGAP1, DNAJB12, DOCK1, DOCK2, DOCK4, DOCK9, DPT, DPYSL4, DVL3, DYNC2H1, DYSF, EDN3, EFHD1, EFHD2, EHD1, EHD4, ELF1, ELL, EPS15L1, EVI2B, EVL, EYA2, F2R, FAH, FANCA, FBLN1, FBN1, FBXO31, FCHO1, FGF9, FGFR2, FRYL, FSTL4, FTCD, FURIN, FYB1, GABRG3, GATA6, GATD3, GFPT2, GFRA1, GGA1, GNAO1, GNG7, GREB1, GRIN2A, GRK5, GRK6, GSE1, GTF3C1, HAAO, HBS1L, HCLS1, HERC2, HK2, HNF1A, HPS5, HSPG2, HTR4, IL10RA, IL27RA, INPP4A, INPP5A, INSR, IQCK, IRF2, IRF8, ITGA2B, ITGB2, ITPR3, JADE2, JARID2, KANK2, KAT6B, KCNAB1, KCNAB2, KCNK10, KCNK12, KCNQ1, KCTD3, KDM4B, KLHL21, KSR1, LAMB1, LAMC2, LAPTM5, LARGE1, LASP1, LCK, LCP2, LDLRAD4, LETM1, LHPP, LIMCH1, LIMD2, LIPA, LITAF, LMO4, LPCAT1, LPIN2, LPP, LSM14A, LTB, MACF1, MACROD1, MAML3, MAP4K4, MAPK3, MAPK4, MAPK8IP3, MASP2, MBP, MEAK7, MED16, MERTK, MICAL2, MICB, MKNK1, MLXIP, MMP14, MTHFD2, MYH10, MYH14, MYL3, MYO1F, MYO5A, MYO5C, MYRF, MYT1L, N4BP2L2, NCOR2, NECAB2, NECTIN1, NEDD4, NFATC1, NFKBIE, NOVA1, NRXN2, NSD2, NT5M, NTRK3, NUAK1, NUDC, NUP153, OPCML, OSBPL10, PADI1, PAFAH1B1, PAK4, PAOX, PAPPA2, PARVA, PAX3, PC, PCGF3, PCSK6, PDPK1, PDXK, PER2, PFKL, PGPEP1, PIGG, PIGQ, PIK3CD, PIK3R2, PKNOX1, PLCB2, PLCB4, PLCH1, PLEKHA6, PLXDC1, PMFBP1, POFUT2, POMC, PPIL2, PPL, PPP1R12B, PPP1R1A, PPP2R5C, PRKN, PRLR, PRRC2C, PSKH1, PTDSS2, PTP4A2, PTPN11, PTPRC, PTPRN2, QTGAL, R3HDM4, RAB11FIP3, RAB31, RAI14, RAP1GAP2, RARB, RASSF7, RBMS1, RETREG2, RFC4, RFTN1, RGS19, RGS6, RIN3, RNASET2, RNFT2, RORC, RPF1, RPS6KA2, RUNX1, RUNX3, SART3, SBNO2, SEMA7A, SERPINA3, SERPINA4, SETBP1, SGCD, SHANK2, SIL1, SLC16A3, SLC24A3, SLC7A5, SLCO2B1, SMAD3, SMAD6, SMC6, SMG6, SNAPC1, SNX10, SOAT1, SOAT2, SORBS2, SOX21, SPDEF, SPOCK2, SRC, SRPK2, ST3GAL4, STK10, SVIL, SYT12, TBC1D1, TBC1D2B, TBCD, TBX2, TEAD1, TENM4, TGFA, THBS1, TIAM1, TLK2, TLN2, TMEM131, TMPRSS2, TMPRSS4, TNFAIP8, TNFRSF1B, TOP3B, TPM4, TRABD, TRAF3, TRAF3IP3, TRIM2, TRIM37, TRIO, TRPM1, TSHZ2, TTC39A, TTLL1, TXN2, TXNRD2, UBR4, UPF2, UST, VDR, VGF, VIPR1, VIPR2, VPS53, VWF, WASF3, WDR1, XYLT1, ZBED4, ZBTB17, ZBTB24, ZBTB7A, ZMIZ1, ZNF335, ZNF423, ZNF467, ZWILCH
